Paper: PMC4224421
Source: Rummagene, which extracts columns of genes from supplementary tables. Genes are given as human symbols even where the study used another organism, and not in the table's order.

Column: pone.0112189.s004.docx-0-Gene_Name
Caption: **Table S2**  257 genes differentially expressed between responder and non-Responder to treatment LARC patients. (DOCX)  Click here for additional data file
Genes (203): MDH1, NAA10, FAHD1, GET1, SV2C, TSLIG3A, EIF3K, SPAST, CIAO2B, SMC1A, RUVBL2, CHMP4B, USP7, NT5C3A, COX11, TCFL5, GMNN, STX3, PMCH, ZW10, MYG1, SF3B6, GAR1, TEX10, UTP11, EBPL, ITGA6, MRPL11, ID1, OIP5, GNG4, TPD52L1, EXOSC2, SNX6, SRSF6, LSM5, STRBP, DCAF13, SLA2, NLE1, UBE3D, SELENON, HDDC2, GCFC2, WFDC12, NDUFC1, DCPH1, ALG13, CYP19A1, GEMIN5, RFWD3, NPVF, POLR2K, TREH, AGMAT, PEX13, MMP12, H3C3, EIF2A, SNRPD2, SS18L2, RBM15B, RCE1, RNF113B, LYSET, STMN2, STAMBPL1, ZNF35, GTF2B, RMND1, FTH1, SKA2, TIMM21, NCBP2, EML4, RPL5, RTCA, PSMA1, ABCB7, TMEM41A, GLCE, TM7SF3, SEC23A, PRKAR1A, DSCAML1, YARS2, PTBP3, COL22A1, RIF1, KRT8, ASNSD1, LIG3, MRPL51, APC, PSMC2, CFLAR, CUL2, RMDN1, DDX28, MRPL45, SRFBP1, CBX3, YIPF4, TIGAR, RPP30, DPM1, THOC7, PDS5A, SEMA4A, INTS12, EID2, MEX3D, SLC12A2, MDH2, NUDCD2, TMEM138, RPUSD4, CYP27B1, PAXBP1, FAM199X, PIGA, GTF2F2, NOA1, NSRP1, NDUFS8, SDAD1, PLPP2, ECT2, COASY, AVL9, STARD7, COMMD4, PSMG1, PPHLN1, MRPL12, MCM3, EME1, MRPL30, HPDL, SLF1, HEATR9, STMN1, NDUFB5, GGCT, TOM1L1, RAD18, LRR1, AIRIM, TOP1MT, HBS1L, RPL24, C11orf24, MRPL46, GPRASP3, CD81, TBCB, ATRN, FUCA2, SYAP1, MRPL1, CDV3, NME2, UPF3B, TRIAP1, SEPTIN10, RRP36, DCAF6, RRM1, MFF, SYNCRIP, PRKRIP1, AKIRIN2, UBE3A, TIMM13, MRTO4, SS18L1, IFT52, UBA2, DERL1, KNSTRN, SAAL1, SRSF4, KNL1, MRPS15, FKBP3, MRM2, COPS4, MYO19, RRP15, NSUN4, MRPL9, COMMD8, POLA1, HSPA14, NUP160, KHK, CNP, INO80C, CXCL3, MAPK9, SRSF10, DARS1, NPM3

Column: pone.0112189.s003.docx-0-Gene_Name
Caption: **Table S1**  Specific Taqman primers and probes used in quantitative RT-PCR assays of over-expressed genes in tumor samples from responder rectal cancer patients before treatment. (DOCX)  Click here for additional data file
Genes (20): ID1, STMN1, ECT2, CDKN1A, MAPK9, CD81, SKA2, EID2, POLA1, ABCB7, DPM1, GNG4, CHMP4B, SRFBP1, RRM1, TRIAP1, MMP12, TOP1MT, STMN2, TP53
